Paper: PMC10984963
Gene lists read by software from the paper's tables and supplementary files (Rummagene). Names were converted to human gene symbols, whatever the organism studied; row order is not kept.

Column: 41420_2024_Article_1922.nxml-Table_2-Positively_correlated
Genes (10): ABTB2, ARNT2, ERBB3, EXTL1, GAS7, PLP1, POLR2F, SHC4, SOX5, TRIM2

Column: 41420_2024_Article_1922.nxml-Table_2-Unnamed_3
Genes (10): ACTB, GMIP, MICAL2, MOB3A, PACS1, RHOG, SLC1A5, TBC1D2, TIPE1, VASP
